Gene lists read by software from the paper's tables and supplementary files (Rummagene). Names were converted to human gene symbols, whatever the organism studied; row order is not kept.

Genes (1678): AATF, ABAT, ABCA8, ABCA9, ABCG4, ABHD4, ABITRAM, ABLIM3, ACKR3, ACO2, ACOX2, ACOXL, ACP6, ACSM1, ACSM3, ACTG2, ADA2, ADAM17, ADAM18, ADAMTS12, ADAMTS16, ADAMTS2, ADAMTS5, ADAP1, ADCK2, ADCY2, ADD1, ADGRF3, ADHFE1, ADM, ADPGK, ADRA2A, ADRM1, AGA, AGER, AGPAT4, AHCYL2, AIF1L, AKAP12, AKAP3, AKR1C1, ALDH2, ALDH5A1, ALG13, ALG5, ALOX5, AMER2, AMH, AMHR2, AMIGO2, AMOTL2, AMY2B, ANAPC4, ANGPTL5, ANK2, ANKAR, ANKMY2, ANKRA2, ANKRD23, ANKRD30BL, ANKRD36, ANKRD36C, ANKRD55, ANKRD9, ANOS1, ANP32E, ANTXR1, ANXA4, ANXA5, ANXA7, AP1M2, AP4M1, AP5M1, APAF1, APBB1, APOBEC2, APOBEC3C, APOBEC3F, APOBEC3G, APOL1, APOL6, APPBP2, APPL2, AQP11, ARC, ARGLU1, ARHGAP15, ARHGAP31, ARHGEF10, ARHGEF40, ARID1A, ARID1B, ARID2, ARID5B, ARIH1, ARL4D, ARL5C, ARMC12, ARMCX1, ARMCX2, ARMCX4, ARMCX5, ARPIN, ARPP21, ARRDC3, ART3, ASB13, ASB2, ASH1L, ASPN, ASTL, ASXL1, ATF3, ATG2A, ATL2, ATM, ATP10B, ATP11A, ATPAF2, ATPSCKMT, ATXN7L3, AUH, AURKAIP1, AURKB, AVEN, AVIL, B3GALT2, B3GALT5, B3GNT7, BAAT, BACE2, BARHL1, BARX2, BAX, BCAR3, BCAT1, BCL11A, BCL2, BCO2, BCS1L, BEND6, BEX1, BEX3, BEX4, BICD1, BIK, BIN1, BIN3, BIRC3, BIRC5, BLCAP, BLVRB, BMP1, BMP8A, BMPR2, BPNT2, BRDT, BRMS1L, BRPF3, BRS3, BTBD17, BTC, BTD, BTG2, BTN2A1, BTN2A2, BTN3A1, BTN3A2, BTN3A3, C11orf96, C13orf42, C14orf93, C17orf100, C19orf53, C19orf73, C1QTNF3, C1QTNF7, C1RL, C1orf115, C1orf141, C22orf31, C22orf42, C3AR1, C5orf24, C6orf62, C8orf88, CA10, CA11, CA5B, CABCOCO1, CABYR, CACNB3, CALD1, CALHM2, CAP2, CAPN13, CAPN6, CARD16, CARD8, CARHSP1, CASD1, CASP4, CASP9, CASR, CAST, CBLN3, CBLN4, CBX5, CBY2, CCAR2, CCDC107, CCDC125, CCDC146, CCDC28B, CCDC57, CCDC69, CCDC8, CCDC83, CCDC86, CCDC88C, CCK, CCL3L3, CCND1, CCNE2, CCNG1, CCNJL, CCSAP, CD200R1, CD22, CD276, CD44, CD63, CD84, CDADC1, CDCA7, CDH3, CDK10, CDK11B, CDK14, CDK19, CDK6, CDKL1, CDKN2B, CEBPG, CELF5, CEMIP, CENATAC, CEND1, CERK, CERS5, CFAP184, CFAP44, CFAP70, CFAP74, CFAP91, CFH, CFHR1, CFI, CHCHD5, CHD7, CHGB, CHL1, CHMP4C, CHMP5, CHP2, CHRAC1, CHRD, CHRM3, CHRNA3, CHST12, CHST14, CHST8, CIITA, CITED2, CKB, CLDN1, CLDN18, CLEC2D, CLEC4M, CLHC1, CLIC1, CLIC6, CLMP, CLN3, CLN5, CLVS1, CMBL, CMTM6, CMTM7, CMTM8, CNN3, CNNM4, CNPY2, CNTRL, COL14A1, COL1A2, COL24A1, COL2A1, COL4A1, COL4A2, COL4A4, COL5A2, COL6A1, COLEC11, COQ10A, COQ5, COX14, COX8C, CPE, CPNE8, CPSF4L, CRB3, CREB1, CREB3L2, CREBZF, CREG2, CRELD1, CRMP1, CRYBG2, CRYL1, CSAD, CSE1L, CSNK1D, CTNNAL1, CTNNB1, CTNND1, CTPS2, CTRB1, CTRB2, CTSK, CTSL, CTSO, CUBN, CYB561, CYB561A3, CYBC1, CYP1B1, CYP2C8, CYP39A1, CYP3A4, CYRIA, CYSRT1, CYYR1, DAB2, DAG1, DALRD3, DAND5, DAPK1, DBT, DCAF10, DCAF8, DCLK1, DCTN1, DDAH2, DDIT3, DDO, DDR1, DDR2, DDX25, DDX39B, DDX4, DDX60, DDX60L, DEGS2, DELE1, DENND2A, DENND4A, DET1, DFFA, DGKG, DGKH, DGLUCY, DHRS1, DHX32, DHX35, DIAPH3, DLL4, DMD, DMRTC2, DNAAF5, DNAAF9, DNAH17, DNAI4, DNAJB9, DNAJC12, DNAJC25, DNAJC25-GNG10, DNAL1, DNALI1, DNMT3B, DOC2A, DOCK10, DOCK3, DOCK9, DOK6, DPF3, DPH7, DPT, DPY19L2, DPYD, DRC8, DSE, DSG2, DSP, DSTYK, DTNA, DTX3, DTX3L, DUSP1, DUSP22, DUSP6, DYNC1LI1, DYNLT3, DYRK2, DYSF, EBLN2, ECE1, EDEM2, EDNRB, EFEMP1, EFNA4, EFNB2, EFNB3, EFS, EGR1, EGR3, EID1, EIF2B5, EIF4A1, ELAPOR1, ELF4, ENKD1, ENTREP3, EPB41L1, EPB41L3, EPDR1, EPHA5, EPHX2, EPHX3, EPN3, EPOR, ERAP2, ERBIN, ERCC6L2, ERI2, ERLIN2, ERLN, ERMAP, ERV3-1, ESD, ETFBKMT, ETNK2, EXD2, EXOC6, EXOSC4, F10, F11R, FABP3, FADS2, FAM111A, FAM13C, FAM168B, FAM186A, FAM193B, FAM20A, FAM217A, FAM228A, FAM78A, FAM81B, FAM86B1, FAM9C, FAR2, FAS, FBP1, FBXL12, FBXL2, FBXL8, FBXO31, FBXO33, FBXO4, FBXW5, FCRL6, FEM1B, FGF12, FGL2, FGR, FH, FHDC1, FHIT, FIG4, FIGLA, FIGN, FILIP1L, FKBP11, FKBP5, FKBP7, FKBP9, FKBPL, FLOT1, FLRT2, FLRT3, FMO1, FMO2, FMR1NB, FNBP4, FNDC3A, FNDC5, FOLR1, FOS, FOSB, FOXD1, FOXE1, FOXL2, FOXL2NB, FRMD8, FRMPD1, FRRS1L, FRS2, FRY, FSBP, FSCN1, FSD1L, FSHR, FSIP2, FTCD, FUS, FUT9, FXYD2, FYCO1, FZD3, GABBR1, GABRA5, GADD45B, GALK2, GALNT12, GARIN5A, GASK1B, GATA4, GATA6, GATM, GBP1, GBP5, GCAT, GCNT2, GCNT4, GCOM1, GDF3, GHR, GJA1, GLI3, GLIPR1L1, GLIS2, GLRB, GLRX, GLS, GLT8D1, GLTP, GLYATL1, GMEB1, GNB1L, GNG2, GNL2, GNRHR, GOLGA8A, GOLGA8B, GOLM2, GON7, GPATCH11, GPBAR1, GPC4, GPM6B, GPR119, GPR22, GPR52, GPR61, GPR63, GPR75, GPR84, GPRASP1, GPRASP2, GPRC5C, GPRIN3, GPSM1, GPSM2, GPX1, GPX7, GRB14, GREM1, GRIK1, GRTP1, GRXCR1, GSC, GSDMB, GSDMD, GSDME, GSN, GSPT2, GSTA1, GSTA4, GTPBP3, GUCY1A1, GUSB, GYG1, H2AC6, H2BC18, H2BC4, H3C3, H4C4, H6PD, HABP2, HACD1, HACD3, HBG2, HCCS, HDAC10, HDAC3, HDX, HELB, HEMK2, HEPH, HES1, HEXIM1, HEY2, HEYL, HINT3, HK1, HLA-A, HLA-B, HLA-C, HLA-DOA, HLTF, HMG20A, HMGCS1, HMGN1, HMGN3, HNMT, HNRNPH1, HNRNPR, HOOK2, HOXB7, HP, HS3ST1, HSBP1L1, HSD17B1, HSD17B12, HSDL2, HSP90AA1, HTRA1, HTT, ICE2, IDH3G, IDNK, IFFO1, IFI27L2, IFI30, IFI35, IFI44, IFI44L, IFI6, IFIH1, IFIT1, IFIT2, IFIT3, IFITM2, IFITM3, IFNA17, IFT56, IFT74, IGFBP7, IGFL4, IGIP, IGSF10, IGSF3, IGSF5, IKBIP, IKBKB, IL11RA, IL12RB2, IL17RB, IL1RAP, IL1RAPL2, IL2RG, IL6R, IMPG1, INAVA, INHBB, INKA2, INPP4B, INTS10, INTU, INVS, IQCF2, IQCN, IREB2, IRF2BP2, IRF4, IRS1, ITGA2, ITGA5, ITGAM, ITGB1, ITGB1BP2, ITGB5, ITGB8, ITIH1, ITLN1, ITM2B, ITM2C, ITPKB, ITPR2, ITPRIP, ITPRIPL2, IVD, IZUMO1R, JRK, JUN, JUNB, KANSL1L, KANSL2, KAT2A, KAT6A, KAT7, KATNBL1, KCND2, KCNE3, KCNJ13, KCNJ2, KCNK1, KCNK9, KCNMB3, KCTD6, KDM4E, KHDC1, KHDRBS1, KIAA0040, KIAA0753, KIF11, KIF1A, KIF21A, KIF2C, KIT, KITLG, KL, KLB, KLF13, KLF2, KLHDC1, KLHDC8A, KLHDC8B, KLHL13, KLHL21, KLHL24, KLHL4, KLHL42, KLK1, KLRC1, KLRG1, KLRK1, KMT2A, KNL1, KPNA2, KRT31, KYAT3, L1TD1, L3MBTL3, LACTB, LACTB2, LAD1, LAMA1, LAMA3, LAMB2, LAMTOR5, LAPTM4A, LARS1, LARS2, LASP1NB, LCA5, LCN12, LCNL1, LDAH, LDLR, LDLRAD4, LEAP2, LEMD1, LENG8, LGALS3, LGALS3BP, LGR4, LHX8, LIG4, LIMCH1, LIMD1, LIN54, LIPH, LMAN1, LMNB2, LMO7, LMOD1, LMTK2, LONP1, LONRF2, LOX, LOXL2, LOXL4, LPAR5, LPAR6, LPL, LPP, LRATD1, LRCH2, LRP1B, LRRC75B, LRRK2, LRRN2, LRRTM3, LTBR, LY75, LYG1, MAD2L1, MADCAM1, MAGEB2, MAGEB6, MAGED2, MAGEF1, MAGEH1, MAGEL2, MAL, MAML1, MAN2B2, MAOA, MAOB, MAP3K13, MAP3K5, MAP3K7, MAP7D2, MAP7D3, MAPKAPK3, MAPKAPK5, MARCKS, MARVELD1, MATCAP1, MATCAP2, MATN2, MAU2, MBOAT1, MBTPS1, MCEE, MDK, MECOM, MED16, MEMO1, METTL24, MEX3A, MFAP2, MFSD11, MGARP, MGST3, MIA2, MIEF2, MINAR1, MIS18BP1, MISP3, MIX23, MLLT1, MLLT11, MLXIP, MMS22L, MOB1B, MOBP, MORC4, MORN4, MPC2, MPPED2, MRAS, MRM1, MROH5, MROH6, MRPL28, MRPL39, MRPL42, MRPS14, MRPS30, MSI2, MSL3, MSMO1, MSRB3, MT1E, MT1F, MTCL2, MTHFD1, MTHFD2L, MUC19, MUC5AC, MYBL2, MYC, MYCN, MYD88, MYL9, MYLK3, MYLK4, MYO10, MYO15B, MYO18A, MYO5C, MYO7B, MYOM3, MYORG, MYRF, MZF1, N4BP2, N4BP2L1, NAB2, NAGS, NAIP, NAPEPLD, NAV1, NBDY, NCAPD3, NCAPH, NCEH1, NDE1, NDP, NDRG4, NDUFAF1, NDUFAF5, NDUFAF7, NEDD9, NEMP1, NEU1, NEXN, NFE2L2, NFE2L3, NFIC, NFKBIE, NHLRC2, NHSL3, NLE1, NLGN4X, NLRC5, NLRP11, NLRP5, NLRX1, NMI, NMNAT2, NMRK2, NOBOX, NOD2, NONO, NOTCH2, NPDC1, NPEPL1, NPEPPS, NPHP4, NPY, NPY1R, NR5A1, NRBP2, NRIP1, NRK, NSMCE3, NT5C2, NUAK2, NUBPL, NUDCD3, NUMA1, NUP210L, NUP42, NVL, OAS2, OCIAD2, OCLN, ODR4, OGT, OMD, OPN3, OR10G7, OR1N2, OR52N1, OR6A2, OR8D4, ORAI3, OSBPL11, OSTC, OTUD6B, OVGP1, P2RX1, P2RX4, P2RX7, P3H1, P3H4, PABIR3, PADI6, PAG1, PAIP2B, PAK3, PARD3B, PARP12, PARP14, PARP9, PCBD2, PCCB, PCDH15, PCDHA6, PCDHB3, PCDHGA6, PCDHGC5, PCED1B, PCNX2, PCP4, PCYT1B, PDE12, PDE6A, PDE7B, PDGFA, PDIA2, PDIA5, PDK4, PDZRN3, PEX12, PEX5L, PF4, PFDN2, PFKM, PGAP4, PGBD4, PGRMC1, PHF11, PHF23, PHGDH, PHKA1, PHLDA1, PHOSPHO2, PHYHD1, PHYKPL, PIAS1, PIK3CG, PIMREG, PIP4K2B, PKIA, PLA2R1, PLAAT2, PLAAT4, PLAC1, PLAT, PLB1, PLCXD2, PLD1, PLEKHA2, PLEKHA4, PLEKHB2, PLEKHG2, PLEKHG4B, PLEKHH2, PLGRKT, PLIN1, PLP2, PLPP3, PLPP5, PLPPR1, PLS3, PLSCR1, PLSCR2, PLXDC2, PMAIP1, PNMA8B, PNP, POFUT3, POGK, POLE4, POLI, POLR3E, POLR3GL, PON2, PPARA, PPP1R13L, PPP1R14D, PPP1R15A, PPP1R21, PPP1R26, PPP1R3A, PPP2R5D, PPT1, PRAM1, PREP, PRH1, PRKACB, PRKAG2, PRKAR2B, PRKD1, PRMT6, PRNP, PROCR, PROS1, PRPH2, PRR15, PRR23E, PRR3, PRRG1, PRRT1, PRSS23, PRSS55, PRTFDC1, PSENEN, PSMB9, PSMC5, PSME2, PSMG4, PSORS1C1, PSTPIP2, PTCH1, PTGDS, PTGER2, PTGR3, PTPRZ1, PTRH2, PUDP, PURA, PURB, PUS7L, PWWP2B, PXT1, PYCARD, PYDC1, QTMAN, RAB15, RAB27B, RAB32, RAB33B, RAB36, RAB3B, RAB43, RABEPK, RABGGTB, RAD18, RAD51D, RAI2, RALGAPA2, RALGDS, RANBP3L, RANBP6, RAP2B, RAPGEF3, RAPGEF5, RASGRF2, RASL12, RASSF5, RB1, RBAK, RBM20, RBM4, RBM5, RBM6, RBMXL1, RBP1, RBPMS2, RCN1, RDH14, REC114, REEP6, RELL1, REP15, REPIN1, REST, RFX5, RFX8, RGL1, RGL2, RGN, RGP1, RGPD4, RGS12, RGS17, RGS8, RGS9, RHBDD1, RHOB, RHOBTB1, RHOBTB3, RHOU, RHOXF1, RILP, RIMKLA, RIMKLB, RIMS2, RIMS3, RIMS4, RIPK1, RIPOR1, RNASEL, RNF113B, RNF17, RNF19B, RNF207, RNF5, RPL22, RRAGC, RRAGD, RSPH4A, RSPO3, RSU1, RTL6, RTL8C, RUBCN, RUNDC3A, RXYLT1, S100A16, S100A4, S100B, S1PR1, SAC3D1, SAMD9L, SANBR, SAT2, SATB1, SBDS, SCAF11, SCAND3, SCD, SCD5, SCG5, SCGB3A2, SCGN, SCMH1, SCYL3, SDHD, SDR9C7, SDS, SEC14L1, SEC16A, SEC24C, SELENBP1, SELENOP, SELENOV, SELL, SEMA4G, SEMA6D, SEPHS1, SEPTIN2, SERBP1, SERINC1, SERINC5, SERPIND1, SERPINE2, SETD7, SF3B3, SFPQ, SFRP4, SGMS1, SGO1, SGSH, SH3BGRL, SH3BP4, SH3GL2, SH3PXD2A, SHE, SHFL, SHISAL2A, SHPRH, SIAH3, SIGLEC11, SIGLEC16, SKA1, SKA2, SKA3, SLAMF8, SLC12A3, SLC12A5, SLC16A1, SLC16A2, SLC16A4, SLC16A5, SLC16A7, SLC22A17, SLC22A5, SLC22A8, SLC24A1, SLC25A13, SLC25A27, SLC25A38, SLC25A41, SLC25A45, SLC27A6, SLC28A2, SLC29A4, SLC2A10, SLC2A11, SLC2A14, SLC30A3, SLC35A5, SLC35G2, SLC36A4, SLC37A3, SLC38A1, SLC38A2, SLC38A8, SLC39A4, SLC39A8, SLC41A1, SLC44A2, SLC45A1, SLC46A3, SLC4A1AP, SLC4A3, SLC66A2, SLC67A2, SLC7A6, SLC8A1, SLC8B1, SLC9D1, SLCO6A1, SMAP2, SMARCAD1, SMC4, SMCR8, SMIM15, SMIM17, SMIM28, SMO, SMOC1, SMPDL3B, SMS, SMTNL2, SNCA, SNX33, SNX7, SOBP, SOCS5, SOHLH1, SORD, SOWAHC, SOX4, SPACDR, SPAG8, SPATA13, SPATA18, SPATA31C1, SPATA31H1, SPATA4, SPDL1, SPG7, SPIN1, SPINK1, SPO11, SPOCK3, SPRR2F, SPTLC2, SRD5A1, SRD5A2, SRF, SRPX, SRSF10, SRSF6, SSTR3, ST6GAL1, ST7, STAMBPL1, STAT3, STAT6, STEAP1, STEAP2, STK17B, STK31, STK32A, STK32B, STK36, STMN1, STMN3, STMP1, STOM, STON1, STRIP1, STUM, STX8, STXBP5, STXBP6, SUCLG2, SUFU, SUGT1, SULF2, SULT1C4, SULT2B1, SUMO4, SUN3, SUOX, SUSD3, SUSD6, SVIL, SYCP3, SYDE2, SYNDIG1, SYNGR1, SYNJ2BP, SYNPO2, SYT11, TACR1, TADA1, TAF5L, TAF7, TAF9B, TAGAP, TAP1, TAPBP, TARBP1, TAS2R4, TBC1D19, TBC1D2, TBC1D9, TBCA, TBCEL, TBX6, TCEA3, TCEAL1, TCEAL2, TCEAL3, TCEAL7, TCEAL8, TCEAL9, TCN1, TDRD1, TDRD6, TDRKH, TEK, TEKT2, TENM4, TESMIN, TET1, TEX48, THEMIS2, TIA1, TINAGL1, TIRAP, TKTL1, TLE6, TM4SF1, TM7SF2, TM9SF1, TMCC2, TMED6, TMEFF2, TMEM106A, TMEM120A, TMEM138, TMEM144, TMEM176A, TMEM176B, TMEM184A, TMEM186, TMEM216, TMEM225, TMEM243, TMEM260, TMEM271, TMEM42, TMEM45A, TMEM65, TMEM81, TMEM98, TMSB10, TMSB4X, TMTC1, TMTC3, TMUB2, TNFAIP2, TNFRSF1A, TNFSF4, TNFSF9, TNNI3, TNS1, TOMM20L, TOP3A, TOR1AIP1, TP63, TPGS1, TPM4, TPST1, TRABD2A, TRDMT1, TRERF1, TRIB2, TRIM16, TRIM22, TRIM4, TRIM41, TRIM50, TRIP6, TRIQK, TRIT1, TRMT1L, TRO, TRPC1, TRPV2, TSC22D3, TSHZ1, TSPAN31, TST, TTC7A, TTC8, TTK, TTL, TTLL3, TUB, TUBA1A, TUBA4A, TUFT1, TUG1, TULP2, TVP23C, TWSG1, TXNDC12, TXNL4B, TYW5, UBE2D4, UBE2E2, UBIAD1, UBXN8, UCN, UCP2, UGDH, ULBP3, ULK4, UNC119B, UNC13C, UNC5C, UNC80, UQCC1, UQCC6, URB1, USP38, USP51, USP6, UTS2B, VANGL1, VAPA, VAPB, VASH1, VASH2, VASN, VAV2, VEGFA, VEZF1, VIM, VIT, VMA12, VN1R1, VPS26C, VPS39, VPS72, VRK1, VSIG10, VWA5A, VWC2, VWDE, WDHD1, WDR19, WDR87, WEE1, WFDC8, WNT2B, WNT3, WNT6, WSB1, WT1, XKRX, XPOT, XYLB, XYLT2, YAP1, YJEFN3, ZAP70, ZBED11, ZBED4, ZBTB1, ZBTB16, ZBTB26, ZBTB4, ZBTB40, ZBTB49, ZC3HAV1, ZCCHC14, ZCCHC3, ZDHHC12, ZDHHC20, ZDHHC21, ZFAND2A, ZFP2, ZFP36, ZFP36L1, ZFTA, ZKSCAN3, ZMIZ1, ZMYM3, ZMYND10, ZMYND11, ZNF135, ZNF138, ZNF141, ZNF143, ZNF146, ZNF154, ZNF17, ZNF175, ZNF189, ZNF222, ZNF230, ZNF25, ZNF254, ZNF260, ZNF264, ZNF273, ZNF275, ZNF28, ZNF280C, ZNF286A, ZNF319, ZNF32, ZNF337, ZNF354C, ZNF37A, ZNF420, ZNF429, ZNF431, ZNF436, ZNF484, ZNF491, ZNF493, ZNF511, ZNF518B, ZNF534, ZNF543, ZNF544, ZNF550, ZNF556, ZNF559, ZNF565, ZNF573, ZNF592, ZNF594, ZNF596, ZNF605, ZNF606, ZNF614, ZNF623, ZNF624, ZNF627, ZNF630, ZNF649, ZNF66, ZNF660, ZNF669, ZNF674, ZNF680, ZNF689, ZNF69, ZNF716, ZNF730, ZNF737, ZNF764, ZNF776, ZNF780B, ZNF783, ZNF786, ZNF789, ZNF792, ZNF793, ZNF8, ZNF823, ZNF83, ZNF84, ZNF844, ZNF891, ZNF92, ZNHIT1, ZP1, ZSCAN23, ZSCAN31, ZSWIM5, ZXDB, ZZEF1
Column: 41467_2024_51185_MOESM6_ESM.xlsx-SU_4C-child_primordial_vs_secondary_set_2; 41467_2024_51185_MOESM6_ESM.xlsx-SU_4C-child_primary_vs_secondary_set_2

Genes (1305): A2M, AASS, ABCA8, ABCG1, ABHD6, ABL2, ABO, ABTB3, ACAN, ACBD5, ACKR3, ACOT11, ACOT12, ACOX2, ACSL4, ACSM3, ACSS3, ACTL7B, ACVR1C, ACYP1, ADA2, ADAMTS1, ADAMTS5, ADAP1, ADCK1, ADCY5, ADGRL3, ADH5, ADM2, ADRA2A, AFF1, AGA, AGPAT4, AGTPBP1, AIF1L, AK4, AKAP12, AKNA, AKR1C1, ALCAM, ALDH1A2, ALDH1A3, ALDH2, ALKBH3, ALOX5, AMER1, AMH, AMHR2, AMOTL2, AMPD3, AMPH, ANAPC7, ANK2, ANKRD29, ANKRD30A, ANKRD36, ANKS1A, ANO10, ANP32E, ANXA4, ANXA7, AP4M1, AP4S1, AP5M1, APAF1, APBB1, APBB3, APOBEC3C, APOBEC3F, APOBEC3G, APOL1, APOL6, APPL2, AQP11, AR, ARGLU1, ARHGAP15, ARHGAP21, ARHGAP23, ARHGAP31, ARHGEF16, ARHGEF2, ARHGEF40, ARID5B, ARLN, ARMCX2, ARMCX4, ARPIN, ARRB1, ARRDC3, ARSG, ASAP3, ASB13, ASB6, ASPRV1, ATAT1, ATG16L2, ATG4D, ATG7, ATP10D, ATP1A1, ATP7B, ATP8B2, ATXN7L3, AXL, B2M, B3GALT5, B3GNT7, BACE1, BAIAP2L1, BCAR3, BCAS1, BCAT1, BCL2, BCL2L2, BCO2, BEX1, BEX2, BEX3, BEX4, BHLHE22, BHMT2, BICD1, BICDL1, BIK, BIN1, BIRC3, BLVRB, BNIP3, BPNT1, BPNT2, BRDT, BRPF3, BST1, BTC, BTG2, BTN2A1, BTN2A2, BTN3A1, BTN3A2, C11orf96, C13orf42, C14orf93, C17orf100, C1QTNF7, C1R, C1RL, C1orf115, C1orf141, C1orf198, C2CD2, C5orf15, C5orf24, CA10, CA11, CAB39L, CACHD1, CACNB1, CACNB3, CALHM2, CAMTA2, CAP2, CARD16, CARD8, CARF, CASK, CBX6, CCDC184, CCDC191, CCDC28B, CCDC80, CCDC88C, CCKBR, CCL22, CCNJL, CCNL1, CD200, CD22, CD276, CD44, CD63, CDADC1, CDC42SE1, CDCA7L, CDH23, CDH4, CDK10, CDK19, CDK4, CDK5RAP1, CELF5, CENPB, CERK, CES2, CFAP53, CFAP61, CFAP70, CFAP91, CFHR1, CFI, CFLAR, CHL1, CHMP4C, CHRD, CHRM3, CHST14, CHST3, CHST8, CIAO3, CIITA, CIMIP5, CLDN1, CLEC4M, CLIC1, CLIP3, CMBL, CMTM3, CMTM7, CNGB3, CNN2, CNN3, COL14A1, COL24A1, COL2A1, COL3A1, COL4A1, COL4A2, COL4A6, COL5A2, COQ5, CORO1C, CPNE8, CRABP1, CREB3L1, CREB3L2, CREB5, CREG2, CRIPTO, CRLF3, CRPPA, CRYL1, CSMD1, CSRNP3, CST3, CTDSP1, CTNNAL1, CTNND1, CTPS2, CTRB1, CTRB2, CTSO, CUL7, CX3CR1, CXXC5, CYB561, CYB5R5, CYBRD1, CYP11A1, CYP39A1, CYP3A4, CYRIA, CYYR1, DAAM2, DAB2, DAG1, DAPK1, DBH, DCAF12L1, DCBLD2, DCLK1, DCN, DCPH1, DCTN1, DDAH2, DDIT3, DDR2, DDX17, DDX25, DDX39B, DENND10, DENND2D, DGKH, DGLUCY, DHH, DHRS4L2, DHTKD1, DHX16, DHX32, DIAPH3, DMRTC2, DNAAF9, DNAH12, DNAH17, DNAI4, DNAJB4, DOCK10, DOK4, DOP1A, DPAGT1, DPH7, DPP4, DPPA3, DPY19L4, DPYD, DPYSL2, DPYSL3, DRAM1, DRC8, DRG1, DSE, DSP, DSTYK, DTNA, DTX3, DTX3L, DUSP23, DUSP6, DYNC2I2, DYNLT3, DYRK3, DYSF, E2F7, EDEM1, EDNRB, EFEMP2, EFHD2, EFNA1, EFNA3, EFS, EGFLAM, EGFR, EGR2, EGR3, EID2B, ELAPOR1, ELF4, ELMOD3, ELOF1, ELOVL2, EMC10, EMX2, ENDOD1, ENO2, ENPP4, ENTPD1, EPB41L1, EPB41L3, EPDR1, EPHA7, EPM2AIP1, EPPK1, EPS8L1, ERAP2, ERLN, ERMAP, ERV3-1, ESCO2, ESR1, ESS2, ETFBKMT, ETNK1, ETNK2, EXD2, EXOC3, EYA4, F5, FABP3, FADS2, FAH, FAM110C, FAM111A, FAM13C, FAM168A, FAM20C, FAM47E, FBL, FBXL20, FBXW5, FER, FFAR1, FGFR1, FHL1, FIGLA, FILIP1L, FKBP7, FKBP9, FLRT2, FLT1, FMN1, FMNL2, FNDC3A, FOS, FOXL2, FOXL2NB, FOXO3B, FOXR1, FRAS1, FRMD3, FRRS1L, FRY, FRZB, FSHR, FST, FSTL1, FTCD, FUT9, FXYD5, FYCO1, GABRB2, GABRB3, GABRG2, GADD45G, GADD45GIP1, GALK2, GALM, GALNT17, GALNT7, GASK1B, GATA4, GATA6, GATAD1, GATM, GBP4, GBP5, GCNT2, GCOM1, GDPD1, GHR, GINS2, GJA1, GJA5, GLI3, GLIPR2, GLRB, GLS, GLYATL1, GNPAT, GNRHR, GOLM2, GON7, GPATCH2L, GPC4, GPM6B, GPR161, GPR61, GPR63, GPRC5B, GPRIN3, GPS1, GPX7, GREM1, GRIK1, GRK5, GSDMD, GSN, GSTA4, GTPBP2, H1-6, H2AC6, H2BC11, H2BC12, H2BC4, H4C3, H4C9, H6PD, HACD3, HAL, HBS1L, HDAC6, HDAC7, HEATR6, HEG1, HEMK2, HEY2, HIPK3, HIVEP2, HK1, HLA-A, HLA-B, HLA-DPA1, HLA-DRA, HLA-E, HMGA1, HMGA2, HMGB3, HOPX, HRH1, HS3ST1, HSD17B1, HSP90AA1, HSPA12A, HSPA6, HTRA1, HUNK, ID1, IDH3G, IDNK, IDS, IFFO1, IFI27L2, IFI35, IFI44, IFI6, IFIT1, IFIT5, IFITM2, IFITM3, IFRD1, IFT57, IGDCC4, IGF2BP3, IGFBP5, IGFBP7, IGIP, IKZF4, IL11RA, IL17REL, IL1R1, IL6R, IL6ST, ING1, INHA, INHBB, IQUB, IRAK1, IRF2, IRGQ, IRS1, IRX5, ISG20L2, ITGAV, ITGB3, ITGB8, ITIH1, ITM2B, ITPA, ITPKB, ITPR2, JCAD, JRKL, KANK4, KANSL1L, KCNE3, KCNJ3, KCNK1, KDM4A, KDM4C, KEAP1, KIAA0040, KIAA1217, KIF11, KIF18A, KIF1A, KIF21A, KIF26B, KIF2C, KIRREL1, KL, KLF13, KLF3, KLF9, KLHDC1, KLHDC8A, KLHDC8B, KLHL13, KLHL26, KLHL4, KLRK1, KMT2A, KRCC1, KRT8, L3MBTL1, L3MBTL4, LACTB, LAD1, LAMA1, LAMB2, LAPTM4A, LCP2, LDHAL6A, LDHB, LDLR, LDLRAD4, LGR4, LHX8, LIX1L, LMAN1, LNX2, LONP1, LOX, LPL, LPP, LRATD1, LRP1, LRP10, LRP12, LRP1B, LRP4, LRRC2, LRRC37B, LRRC45, LRRC75B, LRRK2, LRRN2, LURAP1L, LZTS1, MAD2L1, MAF, MAGED1, MAGED2, MAGEF1, MAGEH1, MAGOHB, MAMLD1, MAOA, MAP3K13, MAP3K3, MAP3K5, MAP3K7, MAPK4, MAPK6, MAPKAPK3, MARCHF11, MARCKS, MARVELD1, MAT2B, MBD1, MBD5, MBNL2, MCFD2, MECR, MEGF6, METTL18, MEX3A, MEX3B, MFAP2, MGAM2, MGARP, MGAT1, MGAT4A, MID1IP1, MIGA2, MIMS2, MINAR1, MLLT11, MMD, MOB3C, MOBP, MOCS1, MORC4, MORN4, MPC1L, MPL, MPP2, MPP3, MPPED2, MRPL16, MRPL55, MSANTD2, MSANTD4, MSI1, MSRB1, MSRB3, MSTN, MT1E, MTARC1, MTCL2, MTERF1, MTHFD1, MUC16, MX1, MYBL2, MYC, MYCN, MYD88, MYH9, MYL9, MYLK3, MYO10, MYO1D, MYO1H, MYO7B, MYRF, MZF1, NAB2, NAGA, NAPEPLD, NAV1, NBDY, NBPF14, NCEH1, NCOR2, NDN, NDP, NDRG4, NDST4, NEDD9, NEMP2, NEURL1, NEURL4, NFATC1, NFE2L2, NHSL3, NINL, NKD2, NKIRAS1, NMI, NMRK1, NOA1, NOSTRIN, NOTCH4, NPAS3, NPDC1, NPEPPS, NPRL2, NR1H2, NR1H4, NR4A1, NRARP, NREP, NRP2, NTN4, NUDT1, NUDT17, NUFIP2, NUP210L, OAS3, OBSL1, OCIAD1, OCIAD2, OLFML2A, OPN3, OPTN, OR10A6, OR10D3, OR4D5, OSBPL11, OSGIN1, OSGIN2, OVGP1, OXT, P2RX1, P3H1, P3H4, PABPC5, PADI6, PAIP2B, PAK3, PANK4, PAPPA, PAPSS2, PAQR7, PAQR8, PARD3B, PARP10, PARP16, PARP9, PBK, PCCB, PCDH17, PCED1A, PCED1B, PDE2A, PDE4D, PDE5A, PDGFC, PDGFRB, PDIA5, PDK4, PDP2, PDZD2, PDZRN3, PDZRN4, PEAR1, PEG3, PEPD, PEX6, PF4, PFDN2, PFKP, PGM1, PGRMC1, PHACTR2, PHGDH, PIAS1, PIK3IP1, PINLYP, PITRM1, PKD2, PKIA, PLA2G15, PLAAT3, PLAAT4, PLAT, PLCH1, PLCL2, PLCXD2, PLEKHA2, PLEKHA4, PLEKHB2, PLEKHG2, PLEKHH1, PLEKHH2, PLK3, PLOD2, PLP2, PLPP5, PLS3, PLSCR1, PLSCR2, PLTP, PLXDC2, PLXNA2, PLXNB1, PMEL, PNPT1, PNRC1, POGLUT1, POLH, POLR2E, POLR3E, PORCN, PPARA, PPM1L, PPOX, PPP1R12B, PPP1R13L, PPP1R1A, PPP1R26, PPP2R5D, PPP4R1, PPT1, PRDM5, PRH1, PRIMPOL, PRKACA, PRKACB, PRKAG2, PRKAR2B, PRKCB, PRKD1, PROSER1, PRR15, PRR16, PRR3, PRRT1, PRRX1, PRTFDC1, PRUNE2, PSMB8, PSMC5, PSME2, PSMG4, PSTPIP1, PTCH1, PTGDS, PTGER2, PTGER3, PTGIS, PTPN11, PTPN9, PTPRA, PTTG1, PUDP, PURB, PURG, PUS7L, PYCARD, PYDC1, QTMAN, RAB13, RAB1B, RAB3B, RABL6, RAD51D, RAI2, RAMP1, RANBP6, RAP2B, RAPH1, RASGRF2, RASL12, RBAK, RBM15B, RBM20, RBMS1, RBP1, RCC1L, RCN1, RDH11, REC114, RECK, REEP3, REEP6, RFC3, RFX4, RFX5, RGL1, RGL2, RGN, RGS2, RGS3, RGS8, RHBDD1, RHOB, RHOBTB1, RHOQ, RHOXF1, RIMKLA, RNF167, RNF17, RNF207, RNF217, RNF5, RPL21, RPL22, RPL23, RPL27, RPL27A, RPL34, RPL35A, RPL37, RPL37A, RPL39, RPL39L, RPL9, RPN2, RPS15A, RPS17, RPS24, RPS25, RPS27, RPS29, RPS3A, RRAD, RRAGD, RRH, RRM2, RSPH4A, RSPO2, RSU1, RTL6, RWDD2B, RXYLT1, S100A13, S100A16, S100B, S1PR1, S1PR3, SAMD9, SAMD9L, SAT2, SATB1, SCAMP5, SCD, SCD5, SCG5, SCGN, SCN3B, SCYL3, SDC4, SDHD, SEC22C, SEC24C, SEC61A1, SELENBP1, SELENOI, SELENOP, SEMA4G, SEPTIN6, SERAC1, SERPINA5, SERPIND1, SERPINE1, SERPINE2, SERPINH1, SERTAD2, SETD7, SFRP4, SFXN2, SGO1, SH2B1, SH3BGRL, SH3GL2, SH3PXD2A, SHD, SHF, SIGLEC11, SIGLEC16, SIM1, SIPA1L2, SLC12A9, SLC13A1, SLC15A3, SLC16A1, SLC16A2, SLC16A4, SLC16A5, SLC16A9, SLC1A4, SLC22A2, SLC23A2, SLC24A3, SLC25A24, SLC25A28, SLC25A45, SLC29A4, SLC2A1, SLC2A11, SLC2A14, SLC2A4RG, SLC30A5, SLC35A5, SLC35B3, SLC35D4, SLC35E2B, SLC36A2, SLC36A4, SLC38A1, SLC39A4, SLC39A8, SLC40A1, SLC44A1, SLC46A3, SLC4A5, SLC52A3, SLC60A2, SLC67A2, SLC8A1, SLITRK4, SMAD3, SMAD9, SMARCA1, SMDT1, SMIM30, SMOC1, SMS, SNCA, SNN, SNX25, SOBP, SOCS5, SOX4, SOX6, SP100, SP140L, SP9, SPATA13, SPATA7, SPMIP2, SPRR2F, SRPX, SSTR3, ST3GAL2, ST3GAL3, ST6GALNAC4, ST8SIA6, STAT6, STEAP1, STK31, STK32A, STK40, STMN3, STON1, STON2, STX17, STXBP6, SULT1C4, SULT2B1, SURF2, SUSD1, SUSD3, SYCP2L, SYCP3, SYDE1, SYDE2, SYNE1, SYNGR1, SYT11, SYT13, TACC3, TAF15, TAF5L, TAF7, TAGAP, TANGO6, TAP1, TAPBP, TAS2R30, TAT, TBC1D1, TBC1D24, TBC1D30, TBC1D9, TBCD, TBCEL, TCEA3, TCEAL2, TCEAL9, TCIRG1, TDRD1, TDRD9, TDRKH, TEKT2, TENM4, TEP1, TET1, TFAP2C, TGIF1, THAP2, THEM4, THEMIS2, THYN1, TIA1, TIE1, TIMP1, TINAGL1, TJP3, TLNRD1, TMC5, TMED10, TMEFF2, TMEM107, TMEM127, TMEM144, TMEM14B, TMEM163, TMEM176A, TMEM176B, TMEM186, TMEM215, TMEM216, TMEM225, TMEM42, TMEM45A, TMEM47, TMEM65, TMEM67, TMEM98, TMSB10, TMSB4X, TMTC1, TNFAIP1, TNFAIP2, TNFAIP6, TNFRSF14, TNFRSF1A, TNFRSF21, TNFSF4, TNIK, TNNI3, TNS1, TNS3, TNXB, TOMM34, TOPBP1, TOR1B, TOX4, TP63, TPD52L1, TPM4, TPMT, TPP1, TPST1, TPT1, TRABD2A, TRAF2, TRANK1, TRERF1, TRIB2, TRIM16, TRIM22, TRIM38, TRIM50, TRIM56, TRIM66, TRIM69, TRIM75, TRIP6, TRIQK, TRIT1, TRMT9B, TRO, TRPC1, TRPC3, TRPV2, TSC22D3, TSHZ1, TSPAN15, TSPO, TSPOAP1, TST, TTC8, TTI1, TUBA1A, TUBA4A, TUBB6, TUG1, TVP23B, TWSG1, TXNDC11, TYRO3, UBE2E2, UBR1, UBXN11, UEVLD, UGDH, ULK4, UNC13B, UNC13C, UNC80, UQCR10, USP13, USP21, USP37, UST, UTRN, VASH1, VASH2, VASN, VCAN, VEGFA, VIM, VIT, VRK1, VSIG10, VWA3B, VWC2, WASF3, WASHC3, WDR17, WDR31, WDR35, WDR45, WIPF3, WNT2B, WNT3, WNT6, WTIP, WWOX, WWTR1, XYLB, YAP1, ZBTB2, ZBTB20, ZBTB25, ZBTB4, ZBTB47, ZCCHC2, ZEB2, ZFAND2A, ZFTA, ZKSCAN1, ZKSCAN3, ZMAT1, ZMAT4, ZMIZ1, ZNF117, ZNF12, ZNF154, ZNF160, ZNF197, ZNF213, ZNF229, ZNF254, ZNF26, ZNF275, ZNF286A, ZNF3, ZNF300, ZNF319, ZNF345, ZNF37A, ZNF420, ZNF429, ZNF442, ZNF469, ZNF471, ZNF543, ZNF573, ZNF605, ZNF621, ZNF624, ZNF655, ZNF66, ZNF671, ZNF689, ZNF692, ZNF711, ZNF75A, ZNF75D, ZNF774, ZNF780B, ZNF784, ZNF789, ZNF793, ZNF8, ZNF836, ZNF846, ZNF862, ZNRF3, ZSCAN12, ZSCAN30, ZSCAN32, ZSWIM5
Column: 41467_2024_51185_MOESM6_ESM.xlsx-SU_4C-child_primordial_vs_secondary_set_3

Genes (610): AASS, ABCC3, ABO, ABTB3, ACKR3, ACOT1, ACOX2, ACSS1, ADAM32, ADAMTS1, ADAMTS5, ADGRG1, AGPAT3, AGPAT4, AIF1L, AIFM2, AKAP12, AKAP3, AKR1C1, ALCAM, ALDH2, ALOX15, ALOX5, AMH, AMIGO2, ANK2, ANKRD55, ANKRD6, ANP32E, ANXA4, APCDD1, APOBEC2, APOBEC3C, APOBEC3F, APOBEC3G, APOL1, APOL6, AQP4, AR, ARHGAP22, ARHGAP28, ARHGEF10L, ARHGEF2, ARHGEF40, ARHGEF6, ARID5B, ARMCX2, ARMCX3, ARPIN, ARSD, ASB13, ASS1, ATP10D, ATP1A1, ATP7A, ATP7B, AXL, B2M, B3GALT2, BACE2, BAZ2B, BCAT1, BEND4, BEX1, BEX3, BEX4, BEX5, BLVRB, BMP8A, BMPR2, BTN2A2, BTN3A3, C17orf100, C1GALT1C1, C1QTNF7, C1orf115, C1orf141, C4BPB, C4orf17, CACNB3, CALCRL, CARD10, CARF, CBFA2T2, CBY2, CCDC184, CCDC32, CCDC57, CCDC80, CCL22, CD22, CD226, CD274, CD74, CDCA7, CERS5, CFAP52, CFAP58, CFAP91, CFHR1, CFI, CHAF1B, CHCHD10, CHL1, CHMP4C, CHRD, CHRM3, CHRNB1, CHST11, CHST3, CHST8, CHUK, CIMIP2A, CLEC2D, CLEC4M, CLIC1, CMBL, COG7, COL14A1, COL2A1, COL4A1, COL4A4, COL5A2, COMT, COQ5, CPB2, CPT1A, CRACR2A, CREG2, CRELD2, CSAD, CST3, CTPS2, CTSO, CTTN, CUL7, CXXC4, CYP11A1, CYSLTR2, DAND5, DAPK1, DAPP1, DAW1, DCLK1, DDAH2, DDIT3, DDR2, DENND10, DENND2D, DENND6A, DEPDC1B, DGKH, DHH, DHRS1, DHRS7, DHTKD1, DNAJC5, DOCK10, DPAGT1, DPP3, DPP4, DPYD, DSP, DTNA, DTX3L, EDNRB, EFCAB13, EFEMP2, EFS, EGR2, EMC1, ENC1, ENO2, ENOSF1, EPHA7, EPHX4, ERAP2, ERP44, ERVW-1, ESR1, ETNK2, EXOG, EXPH5, FAM110C, FAM111A, FAM114A1, FAM151B, FAM221A, FAM234B, FAT4, FBP1, FBXW5, FGF12, FHL2, FKBP14, FKBP9, FMNL2, FMOD, FOLR1, FOXL2, FOXL2NB, FRY, FSTL1, FUT9, G0S2, GAD2, GALNS, GATA2, GATA4, GBP1, GBP4, GBP5, GCNA, GHR, GJA1, GLIPR1L2, GLYATL1, GNE, GNRHR, GPD1L, GPM6B, GPX8, GRAMD1B, GREM1, GSPT2, GSTA4, GSTZ1, HAS2, HDAC3, HELB, HEY1, HK1, HLA-A, HLA-B, HLA-DRA, HLA-E, HMGA2, HMGCS1, HNMT, HNRNPA1, HOPX, HRH1, HRNR, HS3ST1, HTRA1, IFI35, IFI6, IFIH1, IFITM2, IFNLR1, IGDCC4, IGFBP5, IL15, IL6R, INHA, INHBB, INO80E, IRF2, IRGQ, IRS1, IRX5, ITIH1, ITPA, ITPKB, ITPR2, JCAD, JUN, KCNIP4, KCNJ13, KCNK12, KCNK5, KCTD13, KDM4C, KDSR, KIF1A, KIRREL1, KL, KLF13, KLHDC8A, KLHDC8B, KLHL24, KLHL3, KLHL4, KRABD2, KRCC1, KRT8, LAMA1, LAMC3, LAMP5, LANCL3, LDLRAD4, LEMD1, LGI3, LHX8, LIG4, LIMS2, LIPH, LMBR1L, LPP, LRRN2, LY6G5C, MAGED2, MAGEF1, MAGEH1, MAMLD1, MAOA, MAOB, MAP3K14, MAP3K5, MAPKAPK3, MARCHF11, MARCKSL1, MARVELD1, MCEE, MDK, MEX3A, MFAP2, MFSD1, MGARP, MID1IP1, MISFA, MOB3C, MOBP, MOV10, MRPL49, MSANTD2, MT1E, MT1F, MT2A, MTARC1, MTARC2, MTCL1, MTHFD2L, MX1, MXRA7, MYC, MYOM3, MZF1, N4BP2L1, NAB2, NAP1L2, NAT9, NDP, NECTIN2, NEGR1, NEMP2, NLGN3, NMRK2, NOTCH3, NPAP1, NPSR1, NPY, NRK, NSMCE2, NVL, NXNL2, NXPH1, OAS3, OCIAD2, ODAD2, OPTN, OR9I1, OVGP1, P2RX1, P2RX7, P3H4, PABIR2, PABIR3, PABPC5, PAK3, PARP14, PARP8, PARP9, PBX1, PCDH17, PCSK7, PDGFC, PDK4, PDZK1IP1, PEAR1, PEG3, PEX5L, PF4, PFKFB2, PHF11, PJA1, PKIA, PKIG, PLAAT3, PLBD1, PLD1, PLEKHA2, PLEKHG4B, PLEKHH1, PLEKHH2, PLP2, PLPP2, PLPP5, PLTP, PLXNA2, PMEL, POGLUT1, PPM1L, PPP1R12B, PPP1R14A, PPP1R1A, PPP1R3A, PPT1, PRH1, PRKACB, PRKAR2B, PRMT6, PROCR, PSEN2, PSME2, PTPRZ1, PXN, QTRT1, RAB34, RAB3B, RABL6, RAD52, RAMP1, RANBP3L, RAP1GDS1, RAPGEF4, RCAN2, RCN1, RDH5, REEP6, RELT, REPIN1, RFC5, RFX4, RFX5, RGN, RGS17, RGS22, RGS4, RGS9, RHBG, RHOBTB1, RHOU, RHOXF1, RIMS1, RITA1, RNASEL, RNF217, RNF43, RNLS, RRAD, RTL8B, RUVBL1, S100A11, S100A13, S100A16, S1PR1, SAMD3, SAMD9, SAMD9L, SAT2, SCN3B, SEL1L3, SELENBP1, SELL, SEPHS1, SEPTIN6, SERPINA6, SERPINH1, SERTAD4, SH3BGRL, SH3PXD2A, SHE, SIGLEC11, SIGLEC16, SIX4, SLC25A28, SLC26A11, SLC2A14, SLC35B3, SLC36A1, SLC37A3, SLC38A1, SLC38A4, SLC44A1, SLC44A2, SLC46A1, SLC6A5, SMARCA1, SMARCD3, SNAI3, SOWAHC, SP9, SPATA13, SPATA20, SPIN3, SPINK2, SPRR2F, SQOR, SRGAP3, SRPX, ST6GALNAC2, STAT6, STEAP1, STK38, STMN3, STON1, STON2, SULT1C4, SYNGR3, SYNPO2, SYT11, TAFA2, TAGAP, TANGO6, TAS2R5, TBC1D8B, TBC1D9, TBCK, TCEA3, TCEAL2, TENM4, TESK2, TFDP3, TGFB1I1, TGIF1, TIMP1, TINAGL1, TM4SF1, TMEM107, TMEM144, TMEM176A, TMEM176B, TMEM215, TMEM221, TMEM229B, TMEM42, TMEM98, TMSB10, TMTC1, TNS1, TNS2, TOP6BL, TPH1, TPM2, TPPP3, TRABD2A, TRAPPC13, TRIM22, TRIM25, TRIM38, TRIM4, TRIM50, TRIM56, TRIM66, TRPC1, TSEN15, TTC8, TTLL3, TXNDC15, UBA7, UBASH3B, UBE3D, UNC119, UNC13B, UNC45A, UNC80, UST, UTRN, VASH1, VASH2, VCAN, VIM, VIPAS39, VSIG10, VWA2, VWC2, VWDE, WASF3, WDR31, WDR4, WNT3, WNT6, WT1, ZBTB20, ZBTB9, ZC3H12B, ZC3HAV1, ZDHHC16, ZFAND4, ZFP64, ZKSCAN1, ZNF12, ZNF268, ZNF319, ZNF43, ZNF436, ZNF460, ZNF512, ZNF524, ZNF605, ZNF616, ZNF671, ZNF697, ZNF711, ZNF775, ZNF780B, ZNF81, ZSCAN12, ZSWIM5
Column: 41467_2024_51185_MOESM6_ESM.xlsx-SU_4C-child_primordial_vs_secondary_set_4

Paper: PMC11339373 (part 10 of 11)
